Gene lists read by software from the paper's tables and supplementary files (Rummagene). Names were converted to human gene symbols, whatever the organism studied; row order is not kept.

Genes (18): GDNF, NTF3, PDK1, PKM, NGFR, PDK4, BDNF, PGK1, HK2, NTF4, ENO1, PFKL, PGAP1, PGK2, LDHA, POGLUT1, NGF, ALDOA
Column: 13046_2024_Article_3202.nxml-Table_1-Gene

Paper: PMC11465581
